Source: Rummagene, which extracts columns of genes from supplementary tables. Genes are given as human symbols even where the study used another organism, and not in the table's order.

Genes (20): SLIRP, C1QBP, STOML2, LRPPRC, TUFM, HSPA5, VDAC2, VDAC1, ATP5F1B, SLC25A3, HSPD1, TOMM22, VDAC3, TIMM50, TXNDC12, AIFM1, HNRNPK, HSPA9, SFXN1, ATP5F1A
Column: mmc4.xlsx-Volcano_plot_stats_infected-Supplementary_Table_4_Anti-FLAG_affinity_purification_of_MceC_mitochondria_isolated_from_C_burnetii-infected_cells
Caption: Supplemental Table S4

Genes (774): SLC25A21, QTRT1, KGD4, PSEN1, CLIC4, FDPS, HDHD3, HARS2, FH, BAK1, BCAT2, ALDH4A1, MRM3, NDUFB4, DNAJA1, ECHS1, SAMM50, MICOS10, ACAT1, RPL35A, FKBP8, GRPEL1, SSBP1, TMEM126B, PDK1, ALDH6A1, MTG1, TIMMDC1, ACOT8, SCP2, SLC30A9, GPX1, MRPL51, AUH, MACROD1, TMEM126A, TOMM70, EMC2, SH3GLB1, TIMM29, MRPS5, GPAM, WARS2, COA3, MTHFS, PYCR1, FDXR, SFXN1, ATPAF1, NDUFS1, COA6, MRPL4, TIMM10, ECH1, MRPS14, NDUFAF3, PTPN11, IBA57, IMMT, MRPL27, TXN2, MCCC1, MRPL53, TIMM17B, GDAP1, ETFB, TOMM6, RPL30, SLC25A19, LMAN1, HIBADH, MGME1, CYB5A, STX17, MRPL47, MRPL42, HSDL1, FAM162A, MRPS10, FUNDC2, TPP1, MRPS33, MCAT, PNKD, L2HGDH, PDPR, RIDA, SCO1, MRPL12, MRPL55, MRPS21, NDUFB7, NDUFB8, ATP5MK, PGAM5, AKAP1, MCL1, SLC25A15, FASTKD3, HADH, OCIAD2, COQ8B, RPSA, GHITM, COX7C, FADS1, NIF3L1, ACAA2, BOLA3, MRPL37, SNAP29, ACSF3, PRDX4, ETHE1, MFN2, MRPS18B, STARD7, HSD17B10, COQ8A, MYH10, P4HB, MRPS28, COX5A, ACSS1, BSG, RPS9, SYNJ2BP, MTX1, COQ5, ACOT9, IDE, ECSIT, NOL7, VARS2, ELAC2, MRPS9, RMND1, TIMM13, TPI1, MPST, NLN, MT-ATP6, NDUFAF4, PTGR3, SUCLG2, ALKBH1, QTRT2, MRPL23, DNM1L, TM9SF4, PDHX, ABCF2, MGST3, ASAH1, LSS, LETMD1, NSUN4, GCSH, PITRM1, UQCRH, YRDC, RACK1, MTX3, SOD2, DTYMK, ERAL1, NT5DC2, MRPL52, AP2M1, TEFM, ALDH7A1, RAI14, MRPL24, VDAC2, NDUFS7, MRPL50, BAX, VPS13A, MRPS2, GOT2, SDHAF1, PRDX5, TIMM50, MRPL58, LIG3, PUS1, ARMC1, ABCD3, NDUFAF7, MLYCD, DARS2, MRPS23, ATP5F1B, SFXN3, SPART, DMAC2, PCK2, NUBPL, MRPL33, COX17, NOA1, MRRF, HINT2, NAXE, SPRYD4, CANX, AASS, NDUFB11, SARM1, HIGD2A, MRPS7, MIX23, MICU1, MT-ATP8, SPCS2, SDHA, NDUFS4, PPIB, GFM2, COQ9, SFXN4, FLVCR1, DHX30, BPNT1, TMEM177, NDUFB10, IDH3B, MRPL2, FEN1, AGK, MRPL30, FKBP11, ACADSB, TOP3A, IVD, ECHDC1, COQ3, CMC2, PAICS, ALDH18A1, PYCR2, CNP, HADHA, FTH1, GRPEL2, MRPL16, OXLD1, BAG2, SLC35E1, REXO2, SLIRP, PDK3, PSAP, TARS2, LRPPRC, GFM1, MFF, BPHL, GPD2, UQCRC1, ACOT13, MRPS12, ALDH9A1, OXSM, ECI2, KIAA2013, CCDC127, COX20, TIMCC, YWHAE, PNKP, ARGLU1, BCKDHA, MT-CO2, MPC2, TFB1M, HTRA2, SLC27A3, OMA1, HAX1, GSTK1, VARS1, TIMM9, LETM1, TMEM70, SDHB, HYOU1, MTCH2, ABHD10, MRPL49, XPNPEP3, ATP5MF, DLD, SLC25A5, BBC3, MCUB, ATP5PF, NDUFA7, NDUFV2, ETFA, ALAS1, RHOA, ALDH1B1, NDUFA9, CYB5R3, EEF1G, PNPT1, HSD17B8, TMEM223, MIMS1, TAMM41, MRPL9, MRPL19, PARS2, PGRMC2, PRDX1, SLC25A1, RPS18, GTPBP3, MRPS31, FLAD1, CPT1A, ATP5ME, ATP5PD, NDUFV1, MRPS16, TIMM22, SLC25A46, MMAB, RPS8, DHODH, TMEM65, THNSL1, NFS1, GLRX5, SMIM12, RPUSD3, ISCU, MCU, TMEM11, PGS1, MRM2, DAP3, ABAT, ISOC2, IDH3G, HADHB, RPS3, NDUFB3, TOMM34, ISCA1, MRPL17, FASTKD4, MRPL14, CPT2, SPTLC2, ACADM, ACOT7, YME1L1, COX15, ANXA6, EXD2, TIMM8A, SDHAF2, BCS1L, NDUFAF6, DLST, RCN2, SQOR, RPL6, CALR, GADD45GIP1, NDUFV3, CS, EMC8, YWHAQ, YBEY, PLGRKT, CLPP, COX6B1, MRPS24, GSR, ABHD16A, RARS2, RNF185, SUCLA2, MRPS27, METTL17, IDH1, AURKAIP1, GRHPR, MTPAP, GLS, NDUFS5, RPL10, CLYBL, COMT, VDAC1, MARS2, NDUFA6, APOOL, GNG5, RPLP2, ACO2, MRPS35, PREPL, MRPL15, LYRM7, FKBP4, NUDT19, YWHAZ, TRNT1, NAPG, HAGH, MRPL35, MYO19, KRAS, NDUFAB1, CARS2, MRPS26, C8orf82, FIS1, ACAD8, NDUFB1, ADPRS, COQ6, NNT, UQCRB, OXA1L, CHCHD1, P4HA1, LYRM4, DCXR, DIABLO, BCKDK, NDUFA2, CYC1, TRUB2, AIFM1, CLPX, GATD3, SDHD, ABHD11, NDUFAF5, OGT, TRABD, COA4, OCIAD1, PAM16, PRKCA, ROMO1, COASY, ME2, ACAA1, APOO, SPNS1, GUF1, SFXN2, SLC25A11, SCO2, PARK7, EXOG, NDUFA11, MRPS34, SUPV3L1, TXNDC12, SLC25A32, CLPB, TOMM40, CLIC1, NDUFA8, MRPS17, LONP1, PDE12, NIPSNAP2, C1QBP, MRPL39, ALDH2, AARS2, CISD1, MTCH1, PTCD3, HACL2, HSPA8, MRPL43, MRPL41, PARP1, TIMM44, SURF1, GDPD1, TACO1, OXNAD1, ARG2, GRSF1, ACSL3, MRPL44, NDUFS3, MRPL48, POR, NDUFA12, CDK5RAP1, DGUOK, HCCS, GAPDH, MRPS18A, DNAJA3, ATP5F1D, YIF1B, ALDH5A1, UBA1, SPG7, NDUFB2, RPN2, ACSL4, DLAT, HSPA9, SUCLG1, MTHFD2, NDUFB5, RMDN1, MPV17L2, UQCRQ, SLC35F6, TDRKH, RPL15, FASTKD1, ATP5F1C, MICU2, TOMM7, OPA1, ATP5PO, MYCBP, TIMM8B, MRS2, PMPCB, TTC19, MRPS18C, MRPL3, VWA8, TRMT11, LAP3, COX4I1, PISD, TIMM21, BCL2L13, FASTKD2, PHB2, STOML2, HSCB, DNAJC19, MRPL22, GFER, NDUFA1, DNAJC11, PUSL1, AK3, PRDX3, MPG, SIRT3, ABCE1, MIPEP, MTIF2, RPL34, COX7A2L, APEX1, MRPL38, NDUFAF1, BCKDHB, TFAM, MTHFD1, MLEC, MRPL46, NARS2, ACAD9, PDHB, PCCB, PRDX6, RPS14, SARS2, NIPSNAP1, NUDT9, ACADVL, ATAD1, MRPL45, ATP5PB, HDHD5, SLC25A13, TMBIM6, MAPK1, ACLY, ACAD11, TRMU, GTPBP10, MRPL32, RPL10A, CMC1, PPTC7, MRPL1, DDX28, NDUFS2, CDIPT, NDUFS6, LRRC59, NME4, RPUSD4, ETFDH, TFRC, MRM1, SDR39U1, PPA2, MTX2, FTL, HIBCH, TSFM, RUVBL2, SLC25A20, PTRH2, MFN1, MRPS22, THEM4, DHTKD1, COQ7, SDHC, BRI3BP, NDUFA5, FKBP10, SND1, VAT1, ETFRF1, TRMT5, CPOX, PHB1, ATP6V1A, POLG, HSPD1, NDUFA10, SLC25A3, DECR1, NME3, TIMM17A, SLC25A10, EARS2, COX7A2, NDUFB6, KARS1, ACTN1, MRPL13, NDUFAF2, MOGS, TMEM14C, MRPL28, LARS2, TFB2M, MRPL20, MRPS11, MRPL18, PNPO, AK4, MRPS25, RCC1L, PIN4, OSGEPL1, RPL8, COX6C, NDUFB9, HNRNPK, TST, PTPMT1, MRPS6, TIMM10B, CRYZ, TOMM22, COXFA4, CHCHD6, GLDC, CISD2, PPOX, LYRM2, EPRS1, PCMT1, MTHFD1L, UQCRC2, HSPA5, MTO1, PC, PRELID1, OAT, NADK2, TOMM5, FAHD1, PET100, RPL5, POLDIP2, AFG3L2, ABCB7, COA1, SLC25A12, PCCA, FIBP, TUFM, MRPL21, ATIC, MRPL40, RDH13, MTRF1L, SLC25A6, GCAT, HSDL2, MTRF1, ATP5IF1, CISD3, PMPCA, FECH, ATP5F1A, ARMCX3, TRAP1, PXMP2, GTPBP6, MRPS15, POLRMT, MRPL10, SLC25A24, FDX2, MTFP1, ENDOG, MRPS30, TMTC3, MMUT, PTGES2, MRPL34, SPR, NDUFS8, MALSU1, TRMT10C, SCCPDH, MRPL11, AK2, KYAT3, FOXRED1, CHCHD3, RMDN3, HSPE1, MCCC2, MDH2, FASTKD5, NT5DC3, DHRS7B, PDIA3, IARS2, GCDH, DCAKD, SLC27A2, FDX1, PKM, IDH3A, RTN4IP1, AGPAT5, DBT, DNMT1, PRDX2, LYPLA1, CYCS, GJA1, DHRS3, ATAD3A, D2HGDH, AKR7A2, CYB5B, VDAC3, IDH2, RPL18A, COX5B, GUK1, YARS2
Column: mmc5.xlsx-Perseus_11_08_20_Mito_1425_time-Supplementary_Table_5_Time_course_quantitative_proteomics_analysis_of_mitochondrial_proteome_following_MceC_expression
Caption: Supplemental Table S5

Genes (119): ATP5PO, AIFM1, MRPS22, RPN2, ALDH18A1, ATP5F1B, SLC25A3, LRRC59, P4HB, TIMM13, TRAP1, RPLP2, TOMM20, ATP5PB, SSBP1, HNRNPK, CHCHD3, ATP5F1D, NDUFA5, DLAT, MRPL11, MRPL37, LONP1, PDIA3, HSD17B10, TOMM22, DHX30, MRPS18B, ATAD3A, TXNDC12, ATP5ME, C1QBP, IMMT, RPS14, RCN2, MRPS34, PRDX4, VDAC1, ATP5PD, HSPA9, NDUFAF2, HSP90AB1, COX5B, HSPA8, FKBP8, SFXN1, HSPD1, TIMM44, MRPS26, ACAT1, PHB1, MRPL14, VDAC2, NDUFS3, MRPS35, MDH2, MRPS31, OAT, HADHA, TOMM40, SLC25A5, YME1L1, MRPS28, PRDX2, PDHB, GAPDH, ATP5IF1, SCO2, COX4I1, PDHA1, SHMT2, ETFA, ETFB, CANX, VDAC3, TIMM50, SDHA, DLST, COX5A, SLIRP, PRDX3, EEF1G, PTCD3, GOT2, OCIAD1, HSPE1, PHB2, HAX1, DLD, MRPS7, UQCRC1, PPIF, MTHFD1L, PGAM5, OPA1, VIM, CS, HADHB, DAP3, MRPS23, ECHS1, MRPL12, MRPS9, MYCBP, LRPPRC, PRDX1, SDHB, AP2B1, ATP5F1C, MRPS5, HSP90B1, ALDH2, ATP5F1A, DNAJA3, HSPA5, CLPB, STOML2, MRPS27, TUFM
Column: mmc3.xlsx-Volcano_plot_stats_uninfected-Supplementary_Table_3_Anti-FLAG_affinity_purification_of_MceC_mitochondria_isolated_from_uninfected_cells
Caption: Supplemental Table S3

Paper: PMC7950127
